Paper: PMC8717168
Gene lists read by software from the paper's tables and supplementary files (Rummagene). Names were converted to human gene symbols, whatever the organism studied; row order is not kept.

Column: main.nxml--Formulation_code; main.nxml--Formulation_Code
Caption: number of folding without cracks as compared to other formulation. Results are tabulated in **Table 3**  Evaluation of Transdermal Patches of CarvedilolF1F2F3F4F5F6F7F8F9
Genes (7): F3, F7, ATP5PF, F8, F5, F2, F9
